Paper: PMC12217672
Gene lists read by software from the paper's tables and supplementary files (Rummagene). Names were converted to human gene symbols, whatever the organism studied; row order is not kept.

Column: 41467_2025_60308_MOESM14_ESM.xlsx-Main_figure_8h_i-WT_2
Genes (106): ADCY1, ADCY2, ADCY3, ADCY4, ADCY5, ADCY6, ADCY7, ADCY8, ADCY9, CACNA1A, CACNA1C, CACNA1D, DLG4, DLGAP1, GLS, GLS2, GLUL, GNAI1, GNAI2, GNAI3, GNAO1, GNAQ, GNAS, GNB1, GNB2, GNB3, GNB4, GNB5, GNG10, GNG11, GNG12, GNG13, GNG2, GNG3, GNG4, GNG5, GNG7, GNG8, GNGT2, GRIA1, GRIA2, GRIA3, GRIA4, GRIK1, GRIK2, GRIK3, GRIK4, GRIK5, GRIN1, GRIN2A, GRIN2B, GRIN2C, GRIN2D, GRIN3A, GRIN3B, GRK2, GRK3, GRM1, GRM2, GRM3, GRM5, GRM7, GRM8, HOMER1, HOMER3, ITPR1, ITPR2, ITPR3, KCNJ3, MAPK1, MAPK3, PLA2G4A, PLA2G4B, PLA2G4C, PLA2G4D, PLA2G4E, PLA2G4F, PLCB1, PLCB2, PLCB3, PLCB4, PLD1, PLD2, PPP3CA, PPP3CB, PPP3CC, PPP3R1, PPP3R2, PRKACA, PRKACB, PRKCA, PRKCB, SHANK1, SHANK2, SHANK3, SLC17A6, SLC17A7, SLC17A8, SLC1A1, SLC1A2, SLC1A3, SLC1A6, SLC38A1, SLC38A2, SLC38A3, TRPC1
